Paper: PMC6713396 (part 1 of 2)
Source: Rummagene, which extracts columns of genes from supplementary tables. Genes are given as human symbols even where the study used another organism, and not in the table's order.

Column: pntd.0007673.s001.xlsx-active_caseVShealthy-TargetID; pntd.0007673.s002.xlsx-active_caseVShealthy-TargetID
Caption: **S1**  Original data for DEGs observed at Padj<0.05 in experiment 1.(XLSX)  Click here for additional data file
Genes (1932): AARS1 ABCA1 ABCA3 ABCB6 ABCC5 ABCF1 ABCF2 ABHD1 ABHD5 ABLIM2 ABR ABTB2 ACACB ACAD10 ACAT2 ACKR1 ACO2 ACOT11 ACOT7 ACP1 ACP3 ACP5 ACSL6 ACSS2 ACTA2 ACTN1 ADA ADAM12 ADAM8 ADARB1 ADCY3 ADCY4 ADGRE1 ADGRE3 ADGRG3 ADIPOR1 ADM ADORA3 ADSL AGAP3 AGO1 AGO4 AGPAT3 AHCTF1 AHCYL2 AHNAK AHR AHSP AIDA AIM2 AIMP2 AKR1C3 AKT1 ALAS2 ALDH2 ALDH3A2 ALDH3B1 ALDH5A1 ALG13 ALG14 ALKAL2 ALOX15 ALOX5 ALPL ALS2 AMOT AMPD3 AMT AMY2A ANGPT1 ANK1 ANKHD1 ANKRD13D ANKRD22 ANKRD23 ANKRD6 ANKRD9 ANLN ANP32B ANPEP ANTXR2 ANXA1 ANXA11 AOC2 AP2M1 APAF1 APBB3 APOBEC3B APOBEC3F AQP1 AQP9 ARAP1 ARAP3 ARF1 ARF3 ARF4 ARHGAP19 ARHGAP22 ARHGAP23 ARHGAP25 ARHGAP27 ARHGAP32 ARHGAP4 ARHGAP9 ARHGEF10L ARHGEF6 ARID3A ARL11 ARL3 ARL4A ARMC8 ARMCX3 ARNT ARPC2 ARRB1 ARRDC4 ARSG ASAP1 ASB13 ASB16 ASB8 ASPHD2 ASPM ASRGL1 ASXL1 ASXL2 ATAD2 ATF4 ATF6 ATG16L2 ATG4D ATIC ATP1B2 ATP1B3 ATP2B1 ATP5F1B ATP5F1E ATP5MG ATP6AP1 ATP6V0A1 ATP6V0B ATP6V0C ATP6V1B2 ATP6V1D ATPAF1 ATXN2 AURKA AURKB AVIL AXIN1 B3GALT2 B3GNT8 B4GALT3 BAG6 BAIAP2 BAIAP3 BANP BARD1 BASP1 BATF BATF2 BAZ2B BBS2 BCCIP BCL2L1 BCL2L11 BCL2L13 BCL6 BEND4 BEST1 BICD2 BID BIRC5 BMF BMP2K BNIP3L BOLA2 BOLA3 BPGM BPTF BRI3BP BRWD1 BRWD3 BSG BTF3 BTK BTNL8 BUB1 BYSL BZW2 C1QA C1QB C1QBP C1QC C2 C5AR2 CA1 CA2 CABIN1 CACNA2D2 CACNA2D3 CACNB3 CACNB4 CACNG6 CACYBP CADM4 CALHM6 CALR CALY CAMK1 CAMK1D CAMK1G CAMK2G CAMK2N1 CAMKK2 CAMSAP2 CAMTA1 CANT1 CAP1 CAPN2 CARD9 CARHSP1 CARM1 CAT CAV1 CBFA2T3 CBL CBX2 CBX7 CC2D1B CCDC121 CCDC15 CCDC17 CCDC18 CCDC34 CCDC51 CCDC88A CCL23 CCL25 CCL3L1 CCL4L2 CCM2 CCNA2 CCNB1 CCNB2 CCNDBP1 CCNE1 CCNE2 CCNJL CCNY CCPG1 CCR1 CCR3 CCRL2 CCT2 CCT3 CCT7 CD14 CD163 CD1C CD300LB CD302 CD38 CD40 CD70 CD8B CD9 CD93 CD99L2 CDAN1 CDC20 CDC25A CDC25C CDC34 CDC42EP2 CDC45 CDCA2 CDCA3 CDCA5 CDCA7 CDCA7L CDCA8 CDCP1 CDH2 CDH26 CDK12 CDK19 CDK2AP2 CDK5RAP3 CDKL1 CDKN2A CDKN3 CDS2 CDYL2 CEACAM3 CEBPB CEBPD CEBPE CENPA CENPE CENPF CENPI CENPL CENPM CENPN CENPO CEP164 CEP41 CEP55 CEP63 CEP85 CERK CERT1 CETN2 CFAP45 CFAP58 CFB CFD CHAC2 CHAF1B CHD2 CHD7 CHEK1 CHI3L2 CHMP2A CHPF2 CHPT1 CHRNA10 CHST13 CHST15 CHST7 CHTF18 CIAPIN1 CIC CKAP2L CKB CKLF CKS1B CKS2 CLC CLCF1 CLEC1A CLEC3B CLEC4A CLEC5A CLEC7A CLEC9A CLIC4 CLK3 CLPTM1L CLPX CLSTN3 CLTCL1 CMAS CMC1 CMTM2 CMTM4 CNDP2 CNIH1 CNKSR3 CNOT9 CNTNAP1 COA4 COL9A2 COLGALT1 COMMD4 COMT COP1 COPS3 COQ5 COQ8A CORO6 CORO7 COX17 CPD CPPED1 CPQ CRABP2 CREB5 CREG1 CRIP1 CRIP2 CRISP2 CROCC CRTAP CRTC2 CRY2 CSF1R CSF2RA CSF3R CSK CSNK1D CSNK1G2 CSNK2A1 CSNK2B CSRNP1 CST3 CSTF2 CTAGE6 CTBP2 CTBS CTDSP1 CTDSP2 CTLA4 CTNNAL1 CTNS CTPS1 CTRC CTSB CTSF CTSK CUEDC1 CUL4A CUX1 CXCL1 CXCL10 CXCL11 CXCL16 CXCL6 CXCL9 CXCR1 CXCR2 CXCR6 CXXC5 CYB561D1 CYB5A CYBRD1 CYC1 CYP1B1 CYP27A1 CYP2S1 CYP4F12 CYSLTR1 CYTH3 CYTH4 DACH1 DAGLB DAP DCAF6 DCK DCP1B DCPS DDB1 DDI2 DDIT4 DDX47 DEF8 DENND10 DENND2D DENND3 DENND5A DESI1 DFFA DGAT2 DGCR2 DGKD DGKG DHCR24 DHDH DHRS13 DHRS3 DHRS7 DHRSX DHTKD1 DHX29 DHX34 DIAPH3 DIP2A DIP2B DIXDC1 DLEC1 DLG3 DLGAP5 DMTN DNAAF11 DNAJA4 DNAJB12 DNAJC30 DNAL4 DNASE1L3 DNTTIP1 DOCK5 DPCD DPEP2 DPEP3 DPP3 DRG1 DSC2 DSCC1 DSTYK DTL DTX2 DUS2 DUSP1 DUSP22 DUSP6 DYNC1LI2 DYNC2I2 DYNLL1 DYNLT2B DYRK3 E2F4 E2F5 E2F7 E4F1 EBNA1BP2 EBPL EEF1AKMT3 EEF1B2 EEPD1 EFCAB14 EFHC1 EFHC2 EFHD2 EGLN1 EGLN2 EHBP1L1 EHD1 EHD4 EIF1 EIF1B EIF2B1 EIF3B EIF3I EIF3J EIF4G1 EIPR1 ELF2 ELK4 ELL2 ELMO2 ELOA ELOF1 EMC3 EMP1 ENHO ENSA EPAS1 EPB41 EPB42 EPHB1 EPHB4 EPHB6 EPN2 ERBB2 ERF ERFE ERLIN1 ERP27 ESPL1 ESYT2 ETS2 ETV7 EXO1 EXOC3 EZH2 F11R F12 FAAH FABP5 FAHD1 FAM110B FAM117A FAM124B FAM174A FAM184A FAM193B FAM20A FAM43A FAM53C FAM89A FANCI FANCL FAR1 FAR2 FASN FBLN1 FBP1 FBXL13 FBXO11 FBXO22 FBXO6 FBXO7 FBXO9 FCER1A FCGR2A FCGRT FCHO2 FCRL3 FDFT1 FECH FEN1 FER FES FEZ1 FFAR2 FGD3 FGD4 FGF9 FGR FHL2 FHL3 FIS1 FKBP11 FKBP1B FLCN FLOT2 FNDC3B FNIP1 FOS FOSB FOXM1 FOXS1 FPR1 FPR3 FRAT1 FRAT2 FRMD4A FRY FRYL FSD1 FXYD5 FZD5 GAA GAB2 GABARAPL2 GABPB1 GABPB2 GALK1 GALM GAPDH GAPT GAREM2 GARRE1 GART GAS6 GAS7 GBP1 GBP4 GBP5 GCA GCH1 GCLC GCM1 GDAP2 GFRA2 GFUS GGH GHRL GINS2 GINS3 GJC2 GK GLCE GLDC GLDN GLIPR1 GLIPR2 GLRX3 GLRX5 GLS GLT1D1 GLUL GMCL1 GMEB2 GMIP GMNN GMPPB GMPR GMPR2 GNA12 GNAQ GNB1 GNGT2 GNL3 GORASP1 GOSR2 GPR132 GPR162 GPR174 GPR18 GPR34 GPR65 GPR82 GPR84 GPSM3 GPX1 GPX3 GPX7 GRAMD1A GRAMD1C GRB2 GRIN3A GRK2 GSN GSPT1 GSTM2 GTF2A2 GTF2I GTSF1L GUK1 GYG1 GYPB GYPC GYPE H1-2 H1-5 H2AC13 H2AC17 H2AC25 H2AJ H2AX H2BC26 H2BC5 H2BC9 H3-3A H3-3B H3C10 H3C12 H3C3 H3C7 H3C8 H4C12 H4C15 H4C4 H4C5 H4C8 HACD1 HAGH HAL HAPLN3 HARBI1 HBD HBM HBP1 HBQ1 HCCS HCLS1 HDGF HDGFL3 HEATR1 HEBP2 HEMGN HEPACAM2 HES1 HES4 HEY1 HIP1 HIPK3 HJURP HK1 HLX HMBS HMGB3 HMMR HNMT HOXB4 HOXB7 HPRT1 HPS1 HRK HSBP1 HSD17B10 HSD17B6 HSP90AB1 HSPA13 HSPA4 HSPA6 HSPB1 HSPBAP1 HYCC2 IARS1 ICAM3 IDE IDH2 IDS IER5L IFFO2 IFI27 IFI27L1 IFI27L2 IFITM2 IFNAR1 IFNAR2 IFNG IFNL1 IFNLR1 IFRD2 IFT38 IFT52 IGF2BP2 IGF2R IGFL2 IGSF6 IKBIP IKBKE IL13RA1 IL15RA IL16 IL17RA IL1B IL1R2 IL1RAP IL27 IL2RA IL32 IL5RA IL6 IL6R IMPA2 IMPDH1 INPP5A INPP5B IQCN IQGAP1 IRAG2 ISCA1 ISCU ITCH ITGA5 ITGAX ITLN1 ITM2B ITPK1 ITPKB ITPRIP ITPRIPL2 IVNS1ABP JAG1 JAML JARID2 JAZF1 JCHAIN KANK2 KARS1 KAT6A KATNIP KBTBD11 KBTBD2 KBTBD7 KCNE3 KCNG1 KCNJ2 KCTD14 KCTD15 KDELR2 KDM5B KDM6B KEAP1 KEL KHDC1 KHDRBS3 KHSRP KIAA0232 KIAA1328 KIF11 KIF14 KIF15 KIF20A KIF23 KIF27 KIF2A KIF2C KIF4A KIFC1 KIFC2 KLC3 KLF1 KLF11 KLF6 KLHDC7B KLHDC8A KLHL21 KLHL22 KMT2E KNL1 KPNA2 KRABD3 KRT1 KRT23 KTI12 LAG3 LAMP2 LAPTM4B LARP1 LAT LATS2 LAYN LBH LCLAT1 LCOR LDHA LDLR LFNG LGALS12 LGALS2 LGALS3BP LGTN LHPP LILRA2 LILRA4 LILRB3 LIMK2 LIN54 LIN7A LINS1 LITAF LMBR1 LOC400499 LONRF3 LPAR2 LPCAT3 LPGAT1 LRCH4 LRFN1 LRP8 LRPAP1 LRRC25 LRRC26 LRRC37B LRRC8A LRRCC1 LRRFIP2 LRRN2 LRSAM1 LSM1 LST1 LTBR LTC4S LYN LZTS2 MAD2L1 MAF1 MAK MAML3 MANBA MANBAL MANF MANSC1 MAP2K3 MAP2K4 MAP3K1 MAP3K11 MAP3K3 MAP3K5 MAP3K6 MAP4K4 MAP4K5 MAP7 MAP7D1 MAPK12 MAPK3 MAPK7 MAPK8IP3 MAPRE3 MARCKS MARCKSL1 MARK2 MARK3 MATCAP1 MAX MBD6 MBOAT1 MBOAT7 MBP MCL1 MCM10 MCM2 MCM4 MCM5 MCM6 MCUR1 MED16 MED22 MEFV MEGF6 MEIS2 MELK METTL9 MFSD2B MFSD6L MICAL2 MID1IP1 MIDN MKI67 MME MMP25 MND1 MNDA MNT MOB3A MOSPD2 MOV10 MPDU1 MPHOSPH9 MPP1 MPP7 MPPE1 MPZL1 MPZL2 MR1 MRPL14 MRPL16 MRPL17 MRPL18 MRPL27 MRPL37 MRPL44 MRPL46 MRPL53 MRPL9 MRPS15 MRPS30 MRPS7 MRPS9 MRTFA MS4A6A MSI2 MSL1 MSL3 MSMO1 MSRB1 MT1A MT1E MT1F MT1G MT1H MT2A MTFP1 MTFR1L MTHFD1 MTHFD1L MTHFD2 MTHFS MTMR10 MTMR14 MTMR3 MTX1 MUC1 MX2 MXD1 MXI1 MYADM MYBPC3 MYBPH MYL4 MYL6B MYO1F MYO9A MYO9B MYOF NAAA NABP2 NADK NAGA NAMPT NAP1L4 NAP1L5 NBEAL2 NBPF1 NCAPG NCBP1 NCF4 NCLN NCOA1 NCR3 NDC1 NDC80 NDE1 NDEL1 NDRG1 NDRG2 NDUFA10 NDUFA12 NDUFA9 NDUFAF3 NDUFC1 NDUFS7 NDUFV2 NECAB2 NECTIN3 NEIL3 NEK2 NEK6 NFIL3 NFIX NFKBIA NGRN NHS NHSL2 NIBAN1 NINJ1 NIP7 NIPBL NKD2 NLGN3 NLRP12 NLRP3 NLRP7 NME1 NME1-NME2 NME2 NME4 NME8 NOP53 NOP56 NOTCH1 NOTCH2 NOXA1 NPDC1 NPEPL1 NPEPPS NPTX1 NR1D2 NR3C2 NR4A2 NRAS NRBF2 NRG1 NSFL1C NSUN3 NSUN7 NT5C2 NT5DC2 NTAN1 NTN3 NUAK1 NUAK2 NUDT1 NUF2 NUMB NUP214 NUP37 NUP88 NUP98 NUSAP1 OCRL ODAD4 ODC1 OIP5 OLFM1 OLIG1 OLIG2 OPRL1 OR2A42 OR2W3 ORC1 ORC6 ORMDL3 OSBP2 OSBPL1A OSBPL2 OSBPL8 OTX1 OXER1 P2RX1 P2RX5 P2RX6 P2RY2 PA2G4 PABPC3 PACSIN2 PAICS PAK1 PAK2 PANX2 PAOX PAPSS1 PAQR7 PAQR9 PARP11 PARP3 PARVG PBK PBX1 PBXIP1 PCBD1 PCDH17 PCED1B PCK2 PCLAF PCNA PDCD1 PDCD2 PDCD5 PDCL3 PDE4A PDGFB PDK4 PECAM1 PECR PEDS1-UBE2V1 PELI2 PFDN1 PFKFB4 PFKP PGD PGM3 PGM5 PGS1 PHC2 PHF12 PHF13 PHF19 PHGDH PHKA2 PHKG2 PHLDA1 PHLPP1 PI3 PICK1 PID1 PIF1 PIK3CD PIK3R1 PIK3R6 PIM1 PIMREG PINK1 PIP4K2A PIR PISD PITPNA PJA1 PKN2 PLA2G4B PLAAT4 PLAC8 PLB1 PLCB1 PLCB2 PLCD3 PLD3 PLEK2 PLEKHA7 PLEKHB2 PLEKHG2 PLEKHG3 PLEKHO2 PLIN3 PLIN4 PLK1 PLK4 PLPP1 PLPP2 PLPPR2 PLXNC1 PMP22 PNPLA6 POC1A POLDIP2 POLE2 POLQ POLR1D POLR2J POLR2J3 POLR3D POMP POMT2 POP7 POTEE POU2AF1 PPA1 PPCDC PPIL1 PPM1A PPM1F PPM1H PPME1 PPP1R13B PPP1R15A PPP2R1B PPP2R2D PPP2R3B PPP3CA PPP4R1 PPP6R1 PPTC7 PRC1 PRCP PRDX1 PRDX2 PRICKLE4 PRIM1 PRKACB PRKAG2 PRKCD PRKCZ PRKRIP1 PRMT2 PROK2 PRPF40A PRPS2 PRR13 PRR14 PRR5 PRRG4 PRSS53 PRTN3 PSAP PSAT1 PSD4 PSG3 PSG9 PSMA6 PSMB2 PSMB4 PSMB5 PSMB6 PSMC3 PSMD14 PSMD2 PSMD3 PSMD8 PSME2 PSMG1 PSORS1C1 PSPH PSTPIP1 PTAFR PTCD2 PTGDR2 PTGDS PTMS PTPN2 PTPRE PTTG1 PTTG1IP PUS10 PUS3 PWP1 PXMP2 PXMP4 PYCR1 PYGL RAB11FIP1 RAB11FIP4 RAB24 RAB2B RAB31 RAB37 RAB3D RAB3GAP1 RAB3IL1 RAB40C RAB6A RAB7A RACGAP1 RAD23A RAD51D RAD54L RAF1 RALB RAN RANBP1 RANBP10 RAP1GAP RAP1GDS1 RAPH1 RAPSN RARA RASGRP4 RASL10A RASSF2 RASSF4 RASSF5 RAVER2 RBCK1 RBM18 RBM28 RBM38 RBM47 RBPJ RBSN RCC1L RCL1 RCN3 RECQL4 RELL1 RELT REM2 REPS2 RERE RETREG2 REXO2 RFC4 RFESD RFX1 RFX2 RGL2 RGMB RGS1 RGS10 RGS14 RGS16 RGS19 RGS2 RHAG RHBDD1 RHBDL1 RHCE RHD RHOB RHOBTB3 RHOG RHOQ RIDA RILP RIOK3 RIPOR1 RIPOR3 RMDN3 RNASEH2A RNASET2 RNF10 RNF11 RNF115 RNF121 RNF123 RNF130 RNF14 RNF141 RNF144A RNF187 RNF216 RNF24 RNPS1 ROPN1L RORC RPA3 RPF2 RPGR RPGRIP1 RPIA RPL12 RPL29 RPS15A RPS6KA2 RPS6KA5 RPS7 RRAGA RRBP1 RRM2 RRP12 RSPH10B RSPH3 RSRC1 RTCA RTN1 RTN3 RTP4 RUMY1 RUMY4 RUNDC1 RUNX2 RUVBL1 RWDD3 RXRA RXRB RYBP S100A10 S100A11 S100A4 S100PBP S100Z S1PR4 SACK1D SAFB2 SAG SAMD4A SAP30 SAP30BP SAR1B SART1 SASH1 SCAP SCD SCGB3A1 SCMH1 SCRN1 SDC1 SDF2 SDHA SDHB SDSL SEC14L4 SEC22C SEC61G SELENBP1 SELPLG SEMA4A SEMG1 SERF2 SERPINA1 SERTAD2 SERTAD3 SETBP1 SETD1B SGK1 SGO1 SGO2 SGPP2 SGSM2 SH2B1 SH3BP4 SIAH2 SIGLEC7 SIGLEC8 SIK1 SIPA1 SIPA1L2 SIRPA SIRPD SIRPG SIRT5 SLAMF1 SLAMF7 SLC12A6 SLC12A8 SLC12A9 SLC14A1 SLC15A3 SLC15A4 SLC16A3 SLC19A1 SLC1A3 SLC1A5 SLC24A4 SLC25A38 SLC25A4 SLC25A42 SLC25A44 SLC25A46 SLC26A11 SLC27A1 SLC27A2 SLC27A3 SLC29A1 SLC2A1 SLC2A3 SLC35B1 SLC35F2 SLC38A10 SLC38A5 SLC39A14 SLC43A2 SLC44A2 SLC45A4 SLC49A4 SLC50A1 SLC6A6 SLC6A8 SLC6A9 SLC7A1 SLC7A5 SLC8B1 SLCO3A1 SLCO4A1 SLPI SMAD5 SMAP2 SMC2 SMIM43 SMOX SMPD3 SNAI3 SNAPC4 SNCA SND1 SNRNP200 SNRNP70 SNRPC SNUPN SNX3 SOCS1 SOD1 SOD2 SORBS3 SORD SORL1 SOWAHC SOX13 SOX6 SP1 SPACA6 SPAG9 SPATA7 SPATS2L SPC25 SPG7 SPI1 SPIRE1 SPNS2 SPNS3 SPON2 SPOP SPRED1 SPTA1 SPTB SQLE SRGAP2 SRGAP3 SRGN SRM SRP19 SRPK2 SRPRA SRRM2 SRSF5 SRSF8 SSBP2 SSBP3 SSH2 SSH3 ST13 ST3GAL4 ST3GAL5 ST3GAL6 ST6GALNAC2 ST6GALNAC4 ST8SIA4 STARD10 STARD3 STAT1 STAT5B STAU1 STIL STIP1 STK11IP STK36 STK40 STMN1 STOM STOML2 STRADB STRAP STX3 STXBP5 SUCNR1 SULF2 SUMF1 SUN2 SUOX SURF4 SUSD2 SVBP SVIL SYK SYN2 SYT5 SYTL1 TACC1 TACC3 TAGAP TAGLN2 TALDO1 TAMALIN TANC2 TBC1D22A TBC1D22B TBC1D24 TBCA TBCE TBL1X TBPL1 TBX1 TBXAS1 TCERG1 TCIRG1 TCTN1 TECPR2 TEK TENT5A TENT5B TENT5C TERF2IP TESMIN TFDP1 TFDP2 TFR2 TFRC TGFA TGFBI TGFBR2 TGM2 THBD THBS3 THBS4 THEM5 THOC5 THOC7 TIAM2 TIMD4 TIMM23 TIMM23B TIMP2 TIPE2 TIPIN TK1 TKT TKTL1 TLCD4 TLE3 TLE4 TLN2 TLR1 TLR6 TLR8 TLR9 TM6SF1 TM7SF2 TMBIM6 TMCC1 TMCC2 TMCC3 TMCO4 TMEM11 TMEM120A TMEM121B TMEM127 TMEM150A TMEM154 TMEM158 TMEM167B TMEM175 TMEM184B TMEM216 TMEM71 TMEM86B TMEM88 TMEM91 TMOD1 TMOD2 TMT1B TMX4 TNFAIP3 TNFRSF10B TNFRSF10C TNFRSF12A TNFRSF1A TNFRSF1B TNFRSF21 TNFSF13B TNFSF14 TNNI2 TNNT2 TNRC6A TNS1 TOGARAM2 TOMM40L TOP1 TOP2A TOP3A TOP3B TOR2A TP63 TPD52L2 TPM1 TPPP3 TPR TPST2 TPX2 TRABD TRAF2 TRAF3 TRAPPC10 TREM1 TREML2 TRERF1 TRIB1 TRIM10 TRIM2 TRIM3 TRIM38 TRIM39 TRIM58 TRIM69 TRIM8 TRIP13 TROAP TRPM6 TSC1 TSC22D3 TSEN34 TSPAN14 TSPAN17 TSPAN18 TSPAN7 TSPO2 TSPYL2 TST TSTD1 TTK TTLL3 TTLL4 TTYH3 TUBA1A TUBA1C TUBB TUBB3 TUBB4B TUBG1 TUFT1 TXNDC11 TXNDC5 TXNIP TXNRD1 TYMS TYROBP UBB UBE2C UBE2D3 UBE2F UBE2H UBE2L6 UBE2O UBE2T UBFD1 UBN1 UBQLN1 UBR2 UBR3 UBR7 UBXN11 UBXN2B UBXN6 UCHL1 UCK2 UCN UFC1 UFD1 UHRF1 ULK1 UNC119 UNC45A UNC93B1 UNKL UPF2 UROD USP32 USP4 UTP11 VAMP2 VAMP4 VAMP5 VAPA VAPB VAV3 VENTX VEZF1 VIPR1 VIPR2 VIT VMP1 VPS37C VPS8 VRK1 VSIG8 VSTM1 VTI1B WARS1 WDFY2 WDR19 WDR4 WDR45 WDR86 WDR91 WFIKKN1 WHR1 WIPF1 WLS WNK1 WNT10A WNT10B WTAP XBP1 XK XKR8 XPO6 YARS1 YARS2 YBX1 YBX3 YIF1B YIPF1 YJU2B YPEL4 ZBTB32 ZBTB34 ZBTB40 ZBTB42 ZBTB46 ZBTB48 ZCCHC24 ZCWPW1 ZDHHC1 ZDHHC11 ZDHHC18 ZDHHC20 ZDHHC4 ZFHX3 ZFP14 ZFP36L1 ZNF106 ZNF148 ZNF20 ZNF211 ZNF212 ZNF219 ZNF250 ZNF324 ZNF326 ZNF362 ZNF365 ZNF398 ZNF438 ZNF467 ZNF503 ZNF516 ZNF573 ZNF611 ZNF629 ZNF641 ZNF697 ZNF746 ZSCAN2 ZSCAN9 ZSWIM6 ZWINT ZXDC ZYG11B ZYX

Column: pntd.0007673.s001.xlsx-active_caseVShealthy-SymbolReannotated; pntd.0007673.s002.xlsx-active_caseVShealthy-SymbolReannotated
Caption: **S1**  Original data for DEGs observed at Padj<0.05 in experiment 1.(XLSX)  Click here for additional data file
Genes (2042): AARS1 ABCA1 ABCA3 ABCB10 ABCB6 ABCC5 ABCF1 ABCF2 ABHD1 ABHD5 ABLIM2 ABR ABTB2 ACACB ACAD10 ACAT2 ACKR1 ACO2 ACOD1 ACOT11 ACOT7 ACP1 ACP3 ACP5 ACSL6 ACSS2 ACTA2 ACTN1 ADA ADAM12 ADAM8 ADARB1 ADCY3 ADCY4 ADGRE1 ADGRE3 ADGRG3 ADIPOR1 ADM ADORA3 ADSL ADTRP AFDN AGAP3 AGO1 AGO4 AGPAT3 AHCTF1 AHCYL2 AHNAK AHR AHSP AIDA AIM2 AIMP2 AKAP19 AKR1C3 AKT1 ALAS2 ALDH2 ALDH3A2 ALDH3B1 ALDH5A1 ALG13 ALG14 ALKAL2 ALOX15 ALOX5 ALPL ALS2 AMOT AMPD3 AMT AMY2A ANGPT1 ANK1 ANKHD1 ANKRD22 ANKRD23 ANKRD49 ANKRD6 ANKRD9 ANKUB1 ANLN ANP32B ANPEP ANTXR2 ANXA1 ANXA11 AOC2 AP2M1 APAF1 APBB3 APOBEC3A APOBEC3F AQP1 AQP9 ARAP1 ARAP3 ARF1 ARF3 ARF4 ARHGAP19 ARHGAP22 ARHGAP23 ARHGAP25 ARHGAP27 ARHGAP32 ARHGAP4 ARHGAP9 ARHGEF10L ARHGEF37 ARHGEF40 ARHGEF6 ARID3A ARL11 ARL3 ARL4A ARMC8 ARMCX3 ARNT ARPC2 ARPC4 ARRB1 ARRDC4 ARSG ASAP1 ASB13 ASB16 ASB8 ASPHD2 ASPM ASRGL1 ASXL1 ASXL2 ATAD2 ATF4 ATF6 ATG16L2 ATG4D ATIC ATP1B2 ATP1B3 ATP2B1 ATP5F1B ATP5F1E ATP5MG ATP6AP1 ATP6V0A1 ATP6V0B ATP6V0C ATP6V1B2 ATP6V1D ATPAF1 ATXN2 AUNIP AURKA AURKB AVIL AXIN1 B3GALT2 B3GNT8 B4GALT3 BABAM1 BAG6 BAIAP2 BAIAP3 BANP BARD1 BASP1 BATF BATF2 BAZ2B BBS2 BCCIP BCL2L1 BCL2L11 BCL2L13 BCL6 BEND4 BEST1 BICD2 BID BIRC5 BMF BMP2K BNIP3L BOLA2B BOLA3 BPGM BPTF BRAT1 BRD7 BRI3BP BRICD5 BROX BRWD1 BRWD3 BSG BTF3 BTK BTNL8 BUB1 BYSL BZW2 C10orf105 C11orf71 C14orf93 C18orf21 C19orf12 C1QA C1QB C1QBP C1QC C1orf115 C1orf162 C2 C2orf68 C5AR2 C6orf47 C9orf78 CA1 CA2 CABIN1 CACNA2D2 CACNA2D3 CACNB3 CACNB4 CACNG6 CACYBP CADM4 CALHM6 CALR CALY CAMK1 CAMK1D CAMK1G CAMK2G CAMK2N1 CAMKK2 CAMSAP2 CAMTA1 CANT1 CAP1 CAPN2 CARD9 CARHSP1 CARM1 CARMIL3 CAT CAV1 CBFA2T3 CBL CBX2 CBX7 CC2D1B CCDC121 CCDC15 CCDC167 CCDC17 CCDC170 CCDC18 CCDC32 CCDC34 CCDC51 CCDC88A CCL23 CCL25 CCL3L3 CCL4 CCM2 CCNA2 CCNB1 CCNB2 CCNDBP1 CCNE1 CCNE2 CCNJL CCNY CCPG1 CCR1 CCR3 CCRL2 CCT2 CCT3 CCT7 CD14 CD163 CD1C CD300LB CD302 CD38 CD40 CD70 CD8B CD9 CD93 CD99L2 CDAN1 CDC20 CDC25A CDC25C CDC34 CDC42EP2 CDC45 CDCA2 CDCA3 CDCA5 CDCA7 CDCA7L CDCA8 CDCP1 CDH2 CDH26 CDK1 CDK12 CDK19 CDK2AP2 CDK5RAP3 CDKL1 CDKN2A CDKN3 CDS2 CDYL2 CEACAM3 CEBPB CEBPD CEBPE CENPA CENPE CENPF CENPI CENPL CENPM CENPN CENPO CENPW CEP164 CEP19 CEP41 CEP55 CEP63 CEP85 CERK CERT1 CETN2 CFAP119 CFAP45 CFAP58 CFB CFD CHAC2 CHAF1B CHCHD2 CHD2 CHD7 CHEK1 CHI3L2 CHMP2A CHPT1 CHRNA10 CHST13 CHST15 CHST7 CHTF18 CHTOP CIAPIN1 CIC CKAP2L CKB CKS1B CKS2 CLC CLCF1 CLEC1A CLEC3B CLEC4A CLEC5A CLEC7A CLEC9A CLIC4 CLK3 CLPTM1L CLPX CLSTN3 CLTCL1 CMAS CMC1 CMTM1 CMTM2 CMTM4 CNDP2 CNIH1 CNKSR3 CNOT9 CNPPD1 CNTNAP1 COA4 COL9A2 COLGALT1 COMMD4 COMT COP1 COPS3 COQ5 COQ8A CORO6 CORO7 CORT COX17 COX20 CPD CPPED1 CPQ CRABP2 CRACDL CREB1 CREB5 CREBRF CREG1 CRIP1 CRIP2 CRISP2 CROCC CRTAP CRTC2 CRY2 CSF1R CSF2RA CSF3R CSK CSNK1D CSNK1G3 CSNK2A1 CSNK2B CSRNP1 CST3 CSTF2 CTBP2 CTBS CTDSP1 CTDSP2 CTLA4 CTNNAL1 CTNS CTPS1 CTRC CTSB CTSF CTSK CUEDC1 CUL4A CUX1 CXCL1 CXCL10 CXCL11 CXCL16 CXCL6 CXCL9 CXCR1 CXCR2 CXCR6 CXXC5 CYB561D1 CYB5A CYBRD1 CYC1 CYP1B1 CYP27A1 CYP2S1 CYP4F12 CYSLTR1 CYTH3 CYTH4 DACH1 DAGLB DAP DCAF6 DCK DCP1B DCPS DDB1 DDI2 DDIAS DDIT4 DDX47 DEF8 DENND10 DENND2D DENND3 DENND5A DESI1 DFFA DGAT2 DGCR2 DGKD DGKG DHCR24 DHDH DHFR DHRS13 DHRS3 DHRS7 DHRSX DHTKD1 DHX29 DHX34 DIAPH3 DIP2A DIP2B DIXDC1 DLEC1 DLG3 DLGAP5 DMTN DNAAF11 DNAJA4 DNAJB12 DNAJC30 DNAL4 DNASE1L3 DNTTIP1 DOCK5 DPCD DPEP2 DPEP3 DPP3 DRG1 DSC2 DSCC1 DSTYK DTL DTX2 DUS2 DUSP1 DUSP22 DUSP6 DYNC1LI2 DYNC2I2 DYNLL1 DYRK3 E2F4 E2F5 E2F7 E4F1 EBNA1BP2 EBPL EEF1AKMT3 EEF1B2 EEPD1 EFCAB14 EFHC1 EFHC2 EFHD2 EGLN1 EHBP1L1 EHD1 EHD4 EIF1 EIF1B EIF2B1 EIF2D EIF3B EIF3I EIF3J EIF4G1 EIPR1 ELF2 ELK4 ELL2 ELMO2 ELOA ELOF1 EMC3 EMP1 ENGASE ENHO ENKD1 ENSA EPAS1 EPB41 EPB42 EPHB1 EPHB4 EPHB6 EPN2 EPOP ERBB2 ERF ERFE ERLIN1 ERP27 ESPL1 ESYT2 ETS2 ETV7 EXO1 EXOC3 EZH2 F11R F12 FAAH FABP5 FAHD1 FAM110B FAM117A FAM120AOS FAM124B FAM170B FAM174A FAM184A FAM193B FAM20A FAM43A FAM53C FAM89A FANCI FANCL FAR1 FAR2 FASN FBLN1 FBP1 FBRSL1 FBXL13 FBXO11 FBXO22 FBXO6 FBXO7 FBXO9 FCER1A FCGR2A FCGRT FCHO2 FCRL3 FDFT1 FECH FEN1 FER FERRY3 FES FEZ1 FFAR2 FGD3 FGD4 FGF9 FGR FHL2 FHL3 FIGNL2 FIS1 FKBP11 FKBP1B FLCN FLOT2 FNDC3B FNIP1 FOS FOSB FOXM1 FOXS1 FPR1 FPR3 FRAT1 FRAT2 FRMD4A FRY FRYL FSD1 FXYD5 FZD5 GAA GAB2 GABARAPL2 GABPB1 GALK1 GALM GAPDH GAPT GAREM2 GARRE1 GART GAS6 GAS7 GBP1 GBP4 GBP5 GCA GCH1 GCLC GCM1 GDAP2 GFRA2 GFUS GGH GHRL GID4 GINS2 GINS3 GJC2 GK GLCE GLDC GLDN GLIPR1 GLIPR2 GLRX3 GLRX5 GLS GLT1D1 GLUL GMCL1 GMEB2 GMIP GMNN GMPPB GMPR GMPR2 GNA12 GNAQ GNB1 GNGT2 GNL3 GORASP1 GOSR2 GPR132 GPR162 GPR174 GPR18 GPR34 GPR65 GPR82 GPR84 GPSM3 GPX1 GPX3 GPX7 GRAMD1A GRAMD1C GRB2 GRIN3A GRK2 GSN GSPT1 GSTM2 GTF2A2 GTF2I GTF3C6 GTSF1L GUCD1 GUK1 GYG1 GYPB GYPC GYPE H1-2 H1-5 H2AC13 H2AC17 H2AC25 H2AJ H2AX H2BC26 H2BC5 H2BC9 H3-3A H3-3B H3-5 H3C10 H3C12 H3C3 H3C7 H3C8 H4C11 H4C15 H4C4 H4C5 H4C8 HACD1 HAGH HAL HAPLN3 HAPSTR1 HARBI1 HBD HBM HBP1 HBQ1 HCCS HCLS1 HDGF HDGFL3 HEATR1 HEBP2 HEMGN HEPACAM2 HES1 HES4 HEY1 HIP1 HIPK3 HJURP HK1 HLA-DQA1 HLX HMBS HMCES HMGB3 HMMR HNMT HNRNPA3 HOXB4 HOXB7 HPRT1 HPS1 HRK HROB HS6ST1 HSBP1 HSD17B10 HSD17B6 HSP90AB1 HSPA13 HSPA4 HSPB1 HSPBAP1 HYAL3 HYCC2 IARS1 ICAM3 IDE IDH2 IDNK IDS IER5L IFFO2 IFI27 IFI27L1 IFI27L2 IFITM2 IFNAR1 IFNAR2 IFNG IFNL1 IFNLR1 IFRD2 IFT38 IFT52 IGF1R IGF2BP2 IGF2R IGFL2 IGSF6 IKBIP IKBKE IL13RA1 IL15RA IL16 IL17RA IL1B IL1R2 IL1RAP IL27 IL2RA IL32 IL5RA IL6 IL6R IMPA2 IMPDH1 INPP5A INPP5B IQCN IQGAP1 IRAG2 ISCA1 ISCU ITCH ITGA5 ITGAX ITLN1 ITM2B ITPK1 ITPKB ITPRIP ITPRIPL2 JAG1 JAML JARID2 JAZF1 JCHAIN JMJD7-PLA2G4B KANK2 KARS1 KAT6A KATNIP KBTBD11 KBTBD2 KBTBD7 KCNE3 KCNG1 KCNJ2 KCTD15 KDELR2 KDM5B KDM6B KEAP1 KEL KHDC1 KHDRBS3 KHSRP KIAA0232 KIAA0930 KIAA1328 KIF11 KIF14 KIF15 KIF20A KIF23 KIF27 KIF2A KIF2C KIF4A KIFC1 KIFC2 KLC3 KLF1 KLF11 KLF6 KLHDC7B KLHDC8A KLHL21 KLHL22 KMT2E KNL1 KNOP1 KNSTRN KPNA2 KRABD3 KRT1 KRT23 KTI12 KXD1 LAG3 LAMP2 LAMTOR4 LAPTM4B LARP1 LAT LATS2 LAYN LBH LCLAT1 LCOR LDAH LDHA LDLR LFNG LGALS12 LGALS2 LGALS3BP LHPP LILRA2 LILRA4 LILRB3 LIMK2 LIN54 LIN7A LINS1 LITAF LMBR1 LOC728392 LONRF3 LPAR2 LPCAT3 LPGAT1 LPP LRCH4 LRFN1 LRP8 LRPAP1 LRRC25 LRRC26 LRRC37B LRRC8A LRRCC1 LRRFIP2 LRRN2 LRSAM1 LSM1 LST1 LTBR LTC4S LYN LYPD1 LZTS2 MAD2L1 MAF1 MAK MAML3 MANBA MANBAL MANF MANSC1 MAP2K3 MAP2K4 MAP3K1 MAP3K11 MAP3K3 MAP3K5 MAP3K6 MAP4K4 MAP4K5 MAP7 MAP7D1 MAPK12 MAPK3 MAPK7 MAPK8IP3 MAPRE3 MARCKS MARCKSL1 MARK2 MARK3 MATCAP1 MAX MBD6 MBNL3 MBOAT1 MBOAT7 MBP MCL1 MCM10 MCM2 MCM4 MCM5 MCM6 MCUR1 MECP2 MED16 MED22 MEFV MEGF6 MEIS2 MELK METRNL METTL22 METTL9 MFF MFSD2B MFSD6L MICAL2 MID1IP1 MID2 MIDN MIMS2 MKI67 MME MMP25 MND1 MNDA MNT MOB3A MOSPD2 MOV10 MPDU1 MPHOSPH9 MPP1 MPP7 MPPE1 MPZL1 MPZL2 MR1 MRPL14 MRPL16 MRPL17 MRPL18 MRPL27 MRPL37 MRPL44 MRPL46 MRPL53 MRPL9 MRPS15 MRPS30 MRPS7 MRPS9 MRTFA MS4A6A MSI2 MSL1 MSL3 MSMO1 MSRB1 MT1A MT1E MT1F MT1G MT1H MT2A MTFP1 MTFR1L MTHFD1 MTHFD1L MTHFD2 MTHFS MTMR10 MTMR14 MTMR3 MTX1 MUC1 MX2 MXD1 MXI1 MYADM MYBPH MYL4 MYL6B MYO15B MYO1F MYO9A MYO9B MYOF MYRF MZB1 NAAA NABP2 NACC2 NADK NAGA NAMPT NAP1L4 NAP1L5 NBEAL2 NBPF1 NCAPG NCBP1 NCF4 NCLN NCOA1 NCR3 NDC1 NDC80 NDE1 NDEL1 NDRG1 NDRG2 NDUFA10 NDUFA12 NDUFA9 NDUFAF3 NDUFAF4 NDUFC1 NDUFC2 NDUFS7 NDUFV2 NECAB2 NECTIN3 NEIL3 NEK2 NEK6 NFIL3 NFIX NFKBIA NGRN NHS NHSL2 NIBAN1 NINJ1 NIP7 NIPBL NKD2 NLGN3 NLRP12 NLRP3 NLRP7 NME1 NME4 NME8 NOP53 NOP56 NOTCH1 NOTCH2 NOXA1 NPDC1 NPEPL1 NPEPPS NPRL3 NPTX1 NR1D2 NR3C2 NR4A2 NRAS NRBF2 NRDE2 NRG1 NSFL1C NSUN3 NSUN7 NT5C2 NT5DC2 NTAN1 NTN3 NUAK1 NUAK2 NUDT1 NUF2 NUMB NUP214 NUP37 NUP88 NUP98 NUSAP1 OCRL ODAD4 ODC1 OGFOD3 OIP5 OLFM1 OLIG1 OLIG2 OPRL1 OR2A42 OR2W3 ORC1 ORC6 ORMDL3 OSBP2 OSBPL1A OSBPL2 OSBPL8 OST4 OTX1 OXER1 P2RX1 P2RX5 P2RX6 P2RY2 PA2G4 PABPC3 PACSIN2 PAICS PAK1 PAK2 PANX2 PAOX PAPSS1 PAQR7 PAQR9 PARP11 PARP3 PARVG PBK PBX1 PBXIP1 PCBD1 PCDH17 PCED1B PCK2 PCLAF PCNA PDCD1 PDCD2 PDCD5 PDCL3 PDE4A PDGFB PDK3 PDK4 PECAM1 PECR PELI2 PFDN1 PFKFB4 PFKP PGD PGM3 PGM5 PGS1 PHC2 PHF12 PHF13 PHF19 PHGDH PHKA2 PHKG2 PHLDA1 PHLPP1 PI3 PICK1 PID1 PIF1 PIK3CD PIK3R1 PIM1 PIMREG PINK1 PIP4K2A PIR PISD PITHD1 PITPNA PJA1 PKN2 PLAAT4 PLAC8 PLB1 PLCB1 PLCB2 PLCD3 PLD3 PLEK2 PLEKHA7 PLEKHB2 PLEKHG2 PLEKHG3 PLEKHO2 PLGRKT PLIN3 PLIN4 PLK1 PLK4 PLPP1 PLPP2 PLPPR2 PLXNC1 PMP22 PNP PNPLA6 POC1A POLDIP2 POLE2 POLQ POLR1D POLR2J POLR2J2 POLR3D POMP POMT2 POP7 POTEE POU2AF1 PPA1 PPCDC PPIA PPIAL4A PPIL1 PPM1A PPM1F PPM1H PPME1 PPP1R13B PPP1R15A PPP2R1B PPP2R2D PPP2R3B PPP3CA PPP4R1 PPP6R1 PPTC7 PRC1 PRCP PRDX1 PRDX2 PRELID3B PRG4 PRIM1 PRKACB PRKAG2 PRKCD PRKCZ PRMT2 PROK2 PRPF40A PRPS2 PRR13 PRR14 PRR32 PRR5 PRRG4 PRSS53 PRTN3 PSAP PSAT1 PSD4 PSG6 PSG9 PSMA6 PSMB2 PSMB4 PSMB5 PSMB6 PSMC3 PSMD14 PSMD2 PSMD3 PSMD8 PSME2 PSMG1 PSORS1C1 PSPH PSTPIP1 PTAFR PTCD2 PTEN PTGDR2 PTGDS PTMS PTPN2 PTPRE PTTG1 PTTG1IP PUS10 PUS3 PWP1 PXMP2 PXMP4 PYCR1 PYGL PYROXD2 RAB11FIP1 RAB11FIP4 RAB24 RAB2B RAB31 RAB37 RAB3D RAB3GAP1 RAB3IL1 RAB40C RAB6A RAB7A RACGAP1 RAD23A RAD51D RAD54L RAF1 RALB RAN RANBP1 RANBP10 RAP1GAP RAP1GDS1 RAPH1 RAPSN RARA RASGRP4 RASL10A RASSF2 RASSF4 RASSF5 RAVER2 RBCK1 RBM18 RBM28 RBM38 RBM47 RBPJ RBSN RCC1 RCC1L RCL1 RCN3 RECQL4 RELL1 RELT REM2 REPS2 RERE RETREG2 REXO2 RFC4 RFESD RFX1 RFX2 RGCC RGL2 RGMB RGS1 RGS10 RGS14 RGS16 RGS19 RGS2 RHAG RHBDD1 RHBDL1 RHCE RHD RHOB RHOBTB3 RHOG RHOQ RIDA RILP RIOK3 RIPOR1 RIPOR3 RMC1 RMDN3 RMI2 RNASEH2A RNASET2 RNF10 RNF11 RNF115 RNF121 RNF123 RNF130 RNF14 RNF141 RNF144A RNF187 RNF216 RNF24 RNPS1 ROPN1L RORC RPA1 RPA3 RPF2 RPGR RPGRIP1 RPIA RPL12 RPL29 RPS15A RPS6KA2 RPS6KA5 RPS7 RRAGA RRBP1 RRM2 RRP12 RSPH10B2 RSPH3 RSRC1 RTCA RTN1 RTN3 RTP4 RUBCNL RUMY1 RUMY4 RUNDC1 RUNX2 RUVBL1 RXRA RXRB RYBP S100A10 S100A11 S100A4 S100PBP S100Z S1PR4 SACK1D SAFB2 SAG SAMD4A SAP25 SAP30 SAP30BP SAP30L SAR1B SART1 SASH1 SCAP SCD SCGB3A1 SCLY SCMH1 SCNM1 SCRN1 SDC1 SDF2 SDHA SDHB SDSL SEC14L4 SEC22C SEC61G SELENBP1 SELPLG SEMA4A SEMG1 SERF2 SERPINA1 SERTAD2 SERTAD3 SETBP1 SETD1B SGK1 SGO1 SGO2 SGPP2 SGSM2 SH2B1 SH3BP4 SHISA7 SIAH2 SIGLEC7 SIGLEC8 SIK1 SIPA1 SIPA1L2 SIRPA SIRPD SIRPG SIRT5 SLAMF1 SLAMF7 SLC12A6 SLC12A8 SLC12A9 SLC14A1 SLC15A3 SLC15A4 SLC16A3 SLC19A1 SLC1A3 SLC1A5 SLC24A4 SLC25A38 SLC25A4 SLC25A42 SLC25A44 SLC25A46 SLC26A11 SLC27A1 SLC27A2 SLC27A3 SLC29A1 SLC2A1 SLC2A3 SLC35B1 SLC35F2 SLC38A10 SLC38A5 SLC39A14 SLC43A2 SLC44A2 SLC45A4 SLC49A4 SLC4A1 SLC50A1 SLC6A19 SLC6A6 SLC6A8 SLC6A9 SLC7A1 SLC7A5 SLC8B1 SLCO3A1 SLCO4A1 SLPI SMAP2 SMC2 SMIM24 SMIM43 SMIM5 SMOX SMPD3 SNAPC4 SNCA SND1 SNRNP200 SNRNP25 SNRNP70 SNRPC SNUPN SNX3 SOCS1 SOD1 SOD2 SORBS3 SORD SORL1 SOWAHC SOX13 SOX6 SP1 SPAG9 SPATA7 SPATS2L SPC25 SPG7 SPI1 SPIRE1 SPNS2 SPNS3 SPON2 SPOP SPRED1 SPTA1 SPTB SQLE SRGAP2 SRGAP3 SRGN SRM SRP19 SRPK2 SRPRA SRRM2 SRSF5 SSBP2 SSBP3 SSH2 SSH3 ST13 ST3GAL4 ST3GAL5 ST3GAL6 ST6GALNAC2 ST6GALNAC4 ST8SIA4 STARD10 STARD3 STAT1 STAT5B STAU1 STIL STIP1 STK11IP STK36 STK40 STMN1 STN1 STOM STOML2 STRADB STRAP STX3 STXBP5 SUCNR1 SULF2 SUMF1 SUN2 SUOX SURF4 SUSD2 SVBP SVIL SYK SYN2 SYT5 SYTL1 SZRD1 TACC1 TACC3 TAGAP TAGLN2 TALDO1 TAMALIN TANC2 TARP TBC1D22A TBC1D22B TBC1D24 TBCA TBCE TBL1X TBPL1 TBX1 TBXAS1 TCAF2 TCERG1 TCIRG1 TCTN1 TECPR2 TEK TEKT4 TENT5A TENT5B TENT5C TERF2IP TESMIN TFDP1 TFDP2 TFR2 TFRC TGFA TGFBI TGFBR2 TGM2 THBD THBS3 THBS4 THEM5 THOC5 THOC7 TIAM2 TIMD4 TIMM23 TIMM29 TIMP2 TIPIN TK1 TKT TKTL1 TLCD4 TLE3 TLE4 TLN2 TLR1 TLR8 TLR9 TM4SF19 TM6SF1 TM7SF2 TMBIM6 TMCC1 TMCC2 TMCC3 TMCO4 TMEM106A TMEM11 TMEM120A TMEM121B TMEM127 TMEM150A TMEM154 TMEM158 TMEM164 TMEM167B TMEM175 TMEM184B TMEM216 TMEM248 TMEM273 TMEM71 TMEM86B TMEM88 TMEM8B TMEM91 TMOD1 TMOD2 TMT1B TMX4 TNFAIP3 TNFRSF10B TNFRSF10C TNFRSF12A TNFRSF1A TNFRSF1B TNFRSF21 TNFSF13B TNFSF14 TNNI2 TNNT2 TNRC6A TNS1 TOGARAM2 TOMM40L TOMM6 TOP1 TOP2A TOP3A TOP3B TOR2A TP63 TPD52L2 TPGS2 TPM1 TPPP3 TPST2 TPT1 TPX2 TRABD TRAF2 TRAF3 TRAPPC10 TRAPPC14 TRD TREM1 TREML2 TRERF1 TRIB1 TRIM10 TRIM2 TRIM27 TRIM3 TRIM38 TRIM39 TRIM69 TRIM8 TRIP13 TROAP TRPM6 TSC1 TSC22D3 TSEN34 TSPAN14 TSPAN17 TSPAN18 TSPAN7 TSPO2 TSPYL2 TST TSTD1 TTK TTLL4 TTYH3 TUBA1A TUBA1C TUBB TUBB3 TUBB4B TUBB8 TUBG1 TUFT1 TXNDC11 TXNDC5 TXNIP TXNRD1 TYMS TYROBP UBB UBE2C UBE2D3 UBE2H UBE2L6 UBE2O UBE2S UBE2T UBE2V1 UBFD1 UBN1 UBQLN1 UBR2 UBR3 UBR7 UBXN11 UBXN2B UBXN6 UCHL1 UCK2 UCN UFC1 UFD1 ULK1 UNC119 UNC45A UNC93B1 UNKL UPF2 UROD USP32 USP4 UTP11 VAMP2 VAMP4 VAMP5 VAPA VAPB VAV3 VENTX VEZF1 VIPR1 VIPR2 VIT VMP1 VPS37C VPS8 VRK1 VSTM1 VTI1B WARS1 WDFY2 WDR19 WDR4 WDR45 WDR86 WDR91 WFIKKN1 WHR1 WIPF1 WLS WNK1 WNT10A WNT10B WTAP XBP1 XK XKR8 XPO6 YARS1 YARS2 YBX1 YBX3 YDJC YIF1B YIPF1 YJU2B YPEL4 ZBTB32 ZBTB34 ZBTB40 ZBTB42 ZBTB46 ZBTB48 ZCCHC24 ZCWPW1 ZDHHC1 ZDHHC11 ZDHHC18 ZDHHC20 ZDHHC4 ZFHX3 ZFP14 ZFP36L1 ZNF106 ZNF148 ZNF211 ZNF212 ZNF219 ZNF250 ZNF324 ZNF326 ZNF33B ZNF362 ZNF365 ZNF398 ZNF438 ZNF467 ZNF503 ZNF516 ZNF573 ZNF611 ZNF629 ZNF641 ZNF697 ZNF746 ZNF839 ZSCAN2 ZSCAN9 ZSWIM6 ZWINT ZXDC ZYG11B ZYX
